Gene lists read by software from the paper's tables and supplementary files (Rummagene). Names were converted to human gene symbols, whatever the organism studied; row order is not kept.

Genes (8): CCL2 CXCL2 EGFR GAPDH IL6 IRAK1 TAB2 TRAF6
Column: 12974_2021_Article_2165.nxml--Gene
Caption: RNA was extracted using TRIzol® Reagent according to the manufacturer’s protocol. Following RNA extraction, **1**  Primers used for qPCR in this studyIRAK1TRAF6TAB2EGFRGAPDHMIR155HGpri-mir146aIL1βIL6TNF-αMCP-1CXCL2β-actin

Paper: PMC8120916
